Gene lists read by software from the paper's tables and supplementary files (Rummagene). Names were converted to human gene symbols, whatever the organism studied; row order is not kept.

Genes (681): PITPNM3, ABL2, BIN1, TRIML2, PIGR, SCN3B, OR52B2, ALX1, PRKDC, COL4A5, FSTL1, MUC7, GCNT3, ADAM18, DLGAP2, DUSP3, DEF8, DCAF5, STXBP2, DEFB112, PRR12, CSN3, CELF3, GUCY1A1, CHST13, MGAM, KLHL10, SCN1B, GCM2, OR6C74, PRMT9, OR2D2, FOXI1, RALBP1, C6, MAN2B1, OR5M8, ST8SIA4, MTX2, RASGRF2, LENG8, TMEM168, ZNF687, TENM2, BCOR, YWHAH, F13B, ENPP2, TTN, SLC7A6, KRT222, DRD3, TBC1D8B, TMEM132C, SEC24C, SMCR8, EN2, TMEM130, SLC30A9, NLRP7, STEAP3, GABRA6, ELFN1, DYNC1LI2, GNL2, CACNA2D3, NRK, SACK1H, RBM39, ADAM29, PIK3R5, GIMAP5, BSDC1, OR2A12, ASH1L, WDFY4, FLT1, ZNF366, CUBN, GRIN2B, NYAP2, HMG20A, DEFB125, RAP1B, VGLL2, SEZ6L, MSL2, FSCB, PTPN23, CLEC1A, DSG4, DEPDC5, HELZ2, CLCN1, SGK2, CCAR2, REN, RBM25, PMS1, NLGN2, EML4, CARD18, ALPI, EME2, SDR9C7, IDH1, MYC, AKAP13, TRPM3, TNS4, MME, RFC2, RAD52, BAMBI, HTR3E, ATP2C2, GK, COL14A1, PAPOLG, MBD1, HIVEP2, DOK6, ZFPM1, FGFR3, LYNX1, EMC2, INSC, TAF4B, NDUFB2, KRT34, LONRF3, THAP9, TUBGCP3, POLM, ABTB2, CNR2, FBXO40, CA2, SLC35F2, ANKRD28, TMEM131, OPRD1, ECHDC2, TRIM45, DIMT1, SOS1, GCM1, URB2, PRKN, CDKN2B, MAGEC1, C16orf78, SLC7A13, DDX60, TMPRSS4, SAMD11, PNLIP, OVOL2, CACNA1C, SDC3, LTB4R2, TRPV5, ADGRB2, HHIP, TDRD5, GPRC5C, RHOT1, ABCA4, KDR, ASIP, CLEC16A, PRKG2, ZC3H6, GPR132, TGM5, CDX1, SLC14A1, GAD2, MROH2B, TNIP2, HBB, MEGF6, UGT1A6, PDE1C, PCGF2, MDM2, EPHA5, GRM1, SCAI, ZMYND8, SP100, TTLL5, MYH14, FRMPD4, STAB1, EIF4G1, CACTIN, PDIA2, GRM3, SULT6B1, KCNJ15, KCNH1, ZIK1, CFTR, REG1B, MYCN, OR2L2, CLHC1, GRB10, TRAPPC3, VRTN, SIGLEC5, MTUS2, DCTN4, PTAR1, UBR5, UPK3B, GHSR, C12orf60, TBX20, PEAR1, CDKN2A, ESR2, DOP1B, MYO1D, THOC6, MAP1S, CATSPERD, RIPK4, SFTPB, TLX3, RPUSD3, ERCC5, LAMP3, AFG1L, MPDU1, PKD1L2, TRIO, ADAMTS4, ZNF280D, SLC4A1, NMUR1, PLEKHG4B, CCNL2, CDK4, RBM27, HCFC2, VIPAS39, ZMAT4, TTC27, ATP12A, LMNTD1, VWA2, APOB, CACNA1A, SMARCC2, IRS1, LBP, HDAC2, ATP10B, LRFN5, CACNA1H, SNRPA, CLSPN, KCNG3, WNK2, DAB2IP, RYR3, EFR3A, CFAP47, LRRC4B, GRIK4, FZD10, CCER1, ECEL1, ITPR3, PIK3CA, PKHD1, TOR1A, TNFSF18, DNAH9, MRPL16, MYO5C, MARK3, OR10T2, FANCD2, TREML2, OR8D2, KCNA4, RETREG2, IGSF1, SLC14A2, NHLRC4, SHMT2, ATP8B1, TSPEAR, ANO9, TDRD9, ACTRT1, NRN1L, NAT14, GML, OAS3, CHL1, PLEKHA4, CYP4F12, CAMTA1, LTBP4, ADAMTS17, MET, SCN5A, PCDHA10, CDK19, FAT1, SMC3, THRAP3, SV2B, NOTCH1, SEZ6, EEF1A1, POLE, EGFR, PAPPA2, DDX54, KCND2, NF1, BRF1, BCAR3, SLC16A5, RAB3C, HTR3C, GABRD, ACLY, LRRK1, FBN3, OR2G3, AMBRA1, SLC22A3, NKRF, NISCH, BCL2L2, FAM234B, ST14, FGF2, PRSS22, CELSR3, AGFG1, MAP3K9, TNFSF13B, PLXNB2, C8A, SPTBN4, PIKFYVE, ABCC3, POLR3B, OR4P4, HIVEP1, LPL, ATG13, PTK2B, SLC12A5, RBP3, LRP1B, KLK9, A4GALT, ITGA4, ATG14, MACF1, CHRM5, THBS1, PIK3C2G, MAP3K11, OR2T4, CHRNA9, IRX6, CIZ1, PTPRM, CDKN2C, SH2D6, PEX1, TMEM245, TRIM58, ADGRL3, F5, TICRR, NXPH1, KNTC1, PHIP, VPS11, OR1L8, NEIL3, TACC3, TBC1D32, MPZ, KCNK1, COL23A1, TP53, XDH, BRD10, AGRN, FOXB1, MRPL55, CEP135, PSMD8, SGPP2, ESR1, CXCR3, EDC4, ALPK3, BMPER, AMDHD1, NHS, CNTROB, RGSL1, CTNNA2, FZD3, IL4R, PITPNM1, FN1, EAF1, RPL11, SLC11A1, ARHGAP44, PIK3C2B, A2M, SPRED2, GLI1, TM9SF4, SPMIP8, TLL1, LILRA4, ZNF497, PDGFRA, TSNARE1, KLRG1, SOHLH1, GP6, AMTN, LETMD1, COL3A1, GREB1, RB1, SLC9A4, ERICH6B, KCNH5, PRDM16, SCUBE1, NUP160, MYO3A, MTHFD2L, SLCO6A1, SLC5A7, CPS1, RAPGEFL1, PHLPP2, NPFFR2, SPTBN5, COL6A6, H2AP, NEXMIF, GPR85, CDK6, COL6A3, SERPINB7, ANKRD50, C5AR1, FFAR1, ATP2B1, MCPH1, LARP4B, GTF2H4, DYNC1H1, ANO2, HPCAL4, TSPAN32, SLC9A1, ABCB6, ROCK1, PCDHA13, AMMECR1L, IFNAR1, IL17B, KCNB2, PHF13, EFCAB13, OR52A5, OR2L13, TBX22, EXOC6B, COL4A2, RYR2, LAMA1, DSEL, NRROS, XPO7, PPP1R12C, ZNF160, DUSP22, ANO3, ABCA10, GZMH, LRRIQ1, LVRN, SLC1A2, PDCD11, MSRB3, DDX59, MON2, ZSCAN2, GPR174, DCAF8L1, MYO16, ACADSB, ACSM2B, PLXNA3, ZNF507, CEP128, SLC9A2, VEGFD, GLRA1, PHF2, SYNE1, PDHA2, MYO3B, GATA4, NUGGC, ABCA7, CDYL2, OVCH1, EPHA6, SLC8A1, NDUFS6, MYH15, NPC1L1, OR2AG1, ARNT2, FAM234A, ADGRV1, KCP, LYPLA1, TRIM55, ARSL, F2RL1, RBFOX1, ARK2N, LRRN3, FCRL5, LMX1A, PAX9, STK39, MRPL37, PROSER2, SYNM, TACC2, TRIM42, LRP2, ARL1, OSBPL5, ANK3, SCN9A, CARMIL2, GPS1, PCDH11X, MXRA5, EPO, SMG7, RAC2, RET, TTC6, SKP2, TMCO5A, GRAP2, SERPING1, SRGAP1, PPP1R26, ZNF683, CRYBG2, FAM91A1, CCND2, DRG1, STRA6, MYO1B, OR13J1, FEZ1, L1CAM, IPO13, ASTN1, IMP4, TRPM5, SMARCA2, HLA-DRB5, MAGEB10, MYBPHL, PSMD6, GAS6, SERPINA12, EHBP1L1, NME8, ADARB2, POU6F2, STIM2, UGDH, OSR2, WDR24, FGD4, IBTK, CCDC185, STAP2, SPRY2, SPIN3, LAMB3, TAOK1, IGSF10, RBMS3, HP1BP3, PTGFR, RIMBP2, CHD9, PTEN, TNMD, CD96, LRAT, MDM4, TLN1, ADGRF5, PARP11, MAGEB18, PDZD2, HP, NDUFAF7, TMEM132B, DNAH3, MYRIP, VPS13B, RRP12, FCGBP, NGEF, IL12RB2, RP1L1, SLC46A3, CEP126, NRAP, SPEF2, FRMPD1, OR52N4, IVNS1ABP, COL4A4, SLITRK5, LTK, FER1L6, PIK3R1, LAMA3, TGM1, MEFV, CHRNA3, FDCSP, DARS2, LRRC7, LCT, FAM171B, ITLN1, MUC16, SAMD9, PCLO, SCN3A, CYP2C19, PIGG, PPP1R17, ATP6V1G3, GORASP2, RAPGEF6, RAD51D, ABCD2, HDAC9, TASOR2, USH2A, ABCC5, RUBCN, ZBTB21, CHAD, CIP2A
Column: oncotarget-02-833-s003.docx-0-Gene_Name
Caption: Our analyses included a comprehensive list of 703 genes mutated in GBM (**Table S2**)

Genes (46): PIK3R1, MYCN, ZNF687, SLC30A9, LRP1B, PTEN, ARNT2, CDKN2C, SPRY2, GML, STK39, SKP2, RBM27, IRX6, NF1, COL3A1, PDGFRA, SERPINA12, F2RL1, MDM2, GLI1, IL4R, CDK4, TBC1D32, OR2L13, PHF13, EGFR, TSNARE1, MDM4, IDH1, CDKN2B, PIK3C2B, TMEM132B, RAP1B, LRP2, GRB10, PIK3CA, IMP4, TP53, CAMTA1, RBFOX1, MEGF6, HLA-DRB5, ZNF280D, CDKN2A, RB1
Column: oncotarget-02-833-s004.docx-0-Gene_Name
Caption: (Table S2), and a smaller more stringent list of 59 high probability driver mutations (**Table S3**)

Paper: PMC3260001
